Paper: PMC6784837
Gene lists read by software from the paper's tables and supplementary files (Rummagene). Names were converted to human gene symbols, whatever the organism studied; row order is not kept.

Column: v1.xml-Table_1-Antigenic_protein_target
Genes (5): CRMP1, GDA, YBX1, DPYSL2, STIP1
